Source: Rummagene, which extracts columns of genes from supplementary tables. Genes are given as human symbols even where the study used another organism, and not in the table's order.

Genes (12): ALOX5AP EDNRB ARAP1 CHN1 PRL EVI5 NMUR1 ACVR2A IL12RB1 THY1 FBXO8 ARHGEF18
Column: supp_msu264_Table_S1_S2_S3_S4_S5_S8_S9_S10.xlsx-Table_S3-Unnamed_1
Caption: Supplementary Data

Genes (54): CD79A CBLC PIBF1 PIP5K1B KNCN MAGI2 GATM EVI5 PDE8A FAM117A ANTXR2 ATG4C SMOC1 NIPAL1 FER1L6 LRRC2 ALOX12 HMGA2 ENPP1 RPL34 FBXO8 TNNI3K ARAP1 MAN1A1 APLF MED17 SBF2 UGGT1 ARHGEF18 CLEC16A AHCYL2 SF3B1 RORC KDM4B NRP2 DCUN1D4 SCAP FSHR CNIH4 EPS15L1 LTBP1 ATG2A FRMD4A PMS1 TNFAIP3 WDR43 RIPK1 SYCP2 MAPK14 IL12RB1 AKR1D1 HERC3 ANXA6 ULK4
Column: supp_msu264_Table_S1_S2_S3_S4_S5_S8_S9_S10.xlsx-Table_S5-Unnamed_3
Caption: Supplementary Data

Genes (17): EDNRB ACVR2A EVI5 IL12RB1 CHN1 CXCR6 ALOX5AP ARHGEF18 THY1 NMUR1 XCR1 PLCE1 ARAP1 TBC1D12 CCR9 FBXO8 PRL
Column: msu264.nxml--Gene
Caption: (or genes), we obtained 202 SNPs and 175 relevant candidate genes (see supplementary table S**3**)  The 17 Strong Candidate Genes and Associated SNPs within or Neighboring the Genes under Environmental Adaptive Selection Based on Three Different ApproachesEVI5FBXO8CHN10.46**ACVR2ANMUR10.32*0.39*0.42*IL12RB1ARHGEF18ALOX5AP0.67**0.54**0.70**EDNRB0.33**THY10.38*ARAP1XCR10.27*CXCR6CCR9PRL0.62**PLCE10.53**0.47**0.44**TBC1D12

Paper: PMC4245822
